Paper: PMC4790452
Source: Rummagene, which extracts columns of genes from supplementary tables. Genes are given as human symbols even where the study used another organism, and not in the table's order.

Column: nihms764023.nxml--Target_Gene
Caption: Illustrative examples of NR regulation of key genes that appear to play central roles in the Warburg effect in cancer cellsHKIILDH-AGLUT4LDHALDHBGLUT2GLUT1GLUT3
Genes (7): HK2, LDHA, LDHB, SLC2A1, SLC2A2, SLC2A3, SLC2A4
